Paper: PMC6461666 (part 3 of 3)
Source: Rummagene, which extracts columns of genes from supplementary tables. Genes are given as human symbols even where the study used another organism, and not in the table's order.

Column: 41598_2019_42445_MOESM2_ESM.xlsx-DYRK1A_AbC2_IgG_Rep1-Gene_Symbol
Caption: total of 490 proteins as high confidence candidate interactors (Fig. 1B and Supplementary Dataset **1)**  Dataset 1
Genes (333): YBX1, FERMT2, RPL18A, EIF3C, SPAG5, NES, VIM, H2AC12, EIF3L, RRBP1, PRPF19, RPS16, HSPA8, TUBA1C, PALM2AKAP2, HSPA9, RAD18, MRM1, HNRNPK, RPL32, EIF3K, MCM7, YWHAZ, RPL23A, CDC27, BANF1, MAP7D1, RPL4, DYNLL1, CAMK2D, RPLP0, RPL27A, RPL7A, LDHA, RPL6, RPL14, CLTC, H4C1, RPS15, H2BC12, SCRIB, FLNA, DSP, BAG2, CDK5RAP2, HNRNPR, CPSF2, ASH2L, CFL1, PRRC2A, HSPA1A, MYO1C, DDX1, HUWE1, H1-1, CCDC137, RPL12, RPL37A, LMO7, HSPD1, CAPRIN1, SEC16A, YWHAE, NUCLEOLIN, LARP1, TUBB, TUBA4A, SACK1G, H1-2, RPL5, RPL36A, NONO, FIP1L1, H3C1, EEF1A1, SRRM2, CAPZB, PNN, NPM1, PABPC4, POLDIP3, FXR1, EMD, WDR47, CASC3, ERH, PRRC2B, RPS18, RPS27L, RPS3A, RTRAF, TUBB4B, AKAP13, IMPDH2, RPL21, RPS29, ANAPC16, MAP1B, ACTG1, RBM14, ACTC1, CETN2, RPL30, SRSF3, EIF3B, PNMA2, ALYREF, RPL7, SETD5, MYH9, TRIM21, MAP7, DPYSL3, RPS8, TONSL, LUZP1, RPS4X, TCOF1, TPM4, TFG, HNRNPF, KNSTRN, SAP18, HNRNPL, RPL10, OTUD4, CPSF4, RTCB, HNRNPA2B1, TUBB6, ACTBL2, MCM6, RPL19, RPS13, HNRNPDL, SUGP2, NUFIP2, RALY, TUBB4A, AARSD1, CAD, DDX3X, RIF1, EIF3G, RPS9, HNRNPUL2, ATP5F1A, PABPC1, TUFM, SRSF10, DDX5, RPL11, KIF1C, ATP5F1B, RPL17, THRAP3, EIF3H, RPS14, PHF6, CHTOP, FMR1, ATP5F1C, DDX41, XRCC6, SEC31A, MATR3, H1-5, EWSR1, BCLAF1, WTAP, RPL18, H1-0, PPHLN1, PGAM5, DYRK1A, DPYSL2, GPS2, RPS17, RPS11, EIF3E, NCOA6, RPS6, RPS24, CPS1, RPS23, DHX15, MAP1A, HNRNPM, HNRNPA3, ILF2, TBL1X, IGF2BP3, FARSA, FAM53C, AATF, TPM1, CCAR2, ALB, TOP2A, RPL10A, RPS3, SYNCRIP, CAPZA1, HNRNPH1, WDR5, RNPS1, HSPA5, MCM4, YLPM1, HSPB1, ZCCHC9, HNRNPC, MAGED2, HERC2, CAMSAP1, RPL24, REPIN1, HNRNPH2, SPEN, RPL26, CAT, TRIP12, TOP1, XRCC5, TASOR, ATAD3A, RPS27A, RPLP2, TUSC1, RAN, PRDX1, DCAF7, RPL8, NSUN2, H1-4, ANAPC7, RPS5, WAPL, SEC13, CPSF1, PCNT, RUVBL2, LMNA, SLC25A3, NOL10, RPS25, SHKBP1, PML, NCOR1, DDX21, TBL1XR1, RPL13A, RPS2, RBM10, ZNF503, HP1BP3, EIF3D, PCM1, GLCCI1, CALM1, TAF15, RPS15A, HNRNPUL1, RBMX, RPL13, RPL34, COL1A1, SF3B1, RPL15, MPHOSPH8, RPL31, PRC1, YBX3, RPL35A, KHDRBS1, RBM6, CAMK2G, IGF2BP1, CDC16, FUS, TRMT61B, CBX3, SLC25A5, SNRPD3, RCN2, SAFB2, ATXN2L, WDR33, RPL23, SRSF7, CKAP4, RPL3, KMT2D, RPL36, TBC1D2, CPSF3, RPL22, CEP350, RPLP1, RBM8A, RPL29, DHX36, EIF3A, MYL12A, RPL27, RPL28, SFPQ, RPS19, EPPK1, MYH10, RNF169, EIF4A3, EIF3I, DHX9, YWHAQ, ILF3, CEP170, DDX17, PAGE1, ANAPC1, KIF7, TTK, RPL35, SON, HNRNPU, CTTNBP2NL, PCBP1, RPS27, FBL, ACTB, PLEC, TRA2B, RPS7

Column: 41598_2019_42445_MOESM2_ESM.xlsx-DYRK1A_AbC2_IgG_Rep2-Gene_Symbol
Caption: total of 490 proteins as high confidence candidate interactors (Fig. 1B and Supplementary Dataset **1)**  Dataset 1
Genes (391): EMD, RPL35, TNS3, CNOT12, RPL9, KIF24, MRM1, RPS27A, HNRNPM, PCM1, DYNLL1, PRKDC, DYRK1A, RPL38, ARHGEF2, EIF3K, SLC16A1, RPL34, ELAVL1, CSNK1A1, SLC3A2, PIGT, PRRC2B, TUBB6, CTTN, MYL9, PCNT, EIF3I, CLINT1, RPL13, KCMF1, LDHB, DCAF7, PKM, BCLAF1, THRAP3, IGF2BP1, BAG2, CASC3, USP9X, HNRNPU, CETN2, EIF3G, SUGP2, H2AC12, FAM117B, EIF3C, ILF2, PHF6, HP1BP3, RPL5, HNRNPK, TPM4, ANAPC7, HSPA9, IMPDH2, IGF2BP3, CCAR2, EIF4A1, MYL12A, DHX36, RPL7, TFG, RPS27, PPP1CB, HNRNPR, FMR1, ABCD3, TECR, TUFM, RPL14, HTRA1, TRA2B, RBM8A, WDR47, HSP90AB1, RPS18, LMO7, RPL8, RBM6, GANAB, HSPB8, UBAP2L, RBM14, YWHAE, MCM4, RNF169, CPSF3, ATP5F1A, RPS24, ANAPC16, DPYSL3, RPS19, SRRM2, RPS4X, KIF7, HNRNPA3, RPS15, HNRNPL, TUBA1C, YWHAG, SLC25A3, CPSF4, LMNA, H1-5, RPL28, PTBP1, TASOR, KDM6A, ZNF512, CCDC137, PRDX1, H4C1, RAN, DDX17, CAPN2, RPL10, RPL24, SEC31A, TBL1X, AHNAK, KANK2, RPL32, HSPA5, ZNF503, RPS26, HNRNPD, RPS15A, RPL23A, ALYREF, RPS16, RPS6, CLTC, VIM, INTS5, PNN, RPL36, INA, HSPA8, MYH9, C1QTNF3, SACK1H, CDC27, PAXIP1, HERC2, AATF, SEC16A, RPS17, FLNA, LUZP1, RPL26, RPL21, PPHLN1, HNRNPH1, SQSTM1, ALB, H1-2, KNSTRN, JUP, HSPA1A, S100A10, NCOA6, SLC25A13, PDLIM5, TROAP, GNL3, DDX5, MYH10, CAMK2G, ASH2L, NCOR1, FAM53C, TUSC1, MRPS26, KIF1C, MAP1A, C1QBP, FAM120A, PRMT1, MATR3, GAPDH, YWHAZ, ACTG1, KIAA1217, RPL4, PLEC, KMT2D, PKP4, RPL19, FIP1L1, RPL6, RPL13A, SEC13, WAPL, RCN2, DPYSL4, RCN1, EIF3D, TRAF7, ZBTB1, SLC25A6, CDK5RAP2, CBX3, YBX3, PPL, SCRIB, ILF3, RPL31, XRCC5, RPLP1, NOL10, RPL30, SPAG5, BDP1, PABPC1, CPSF1, HNRNPUL2, RBBP5, CEP20, HNRNPUL1, FERMT2, LARP1, BAG3, RPL17, SACK1G, BAG6, RPS9, DSP, IMMT, RPS5, TPM1, ATAD3B, PRPF19, EIF3B, PCBP1, TTK, WDR5, WDR33, DROSHA, CALU, GPS2, KHDRBS1, NONO, SYNM, CPSF2, CAMK2D, MCM7, RPS23, HLA-A, TUBA1A, RPL18A, HDAC3, NES, SPEN, AKAP13, RBM10, GLCCI1, CHCHD3, HNRNPF, SLC25A10, YLPM1, RPL7A, PCMT1, RPS11, AARSD1, UBAP2, CAMSAP1, RIF1, RPL18, RTRAF, EIF3H, CETN3, TAF15, YBX1, LDHA, RBMX, FXR1, FBL, EWSR1, CAPRIN1, SYNCRIP, TBL1XR1, ICE1, HUWE1, TBC1D2, RPS3A, NPM1, RPS14, NUCLEOLIN, TRIM21, TRMT61B, CHTOP, ATP5F1C, RPL10A, RPL35A, RPS20, HSPB1, DDX1, RPS13, ATAD3A, SNRPE, MAP1B, HNRNPH2, TONSL, EIF3E, PGAM5, XRCC6, RPL11, RRBP1, FXR2, EPPK1, ATXN2L, RPS27L, NOTCH2, PDE3A, RPS29, LRBA, CAT, H1-4, DHX9, TUBB, NUP214, HNRNPA2B1, SLC25A5, RPL37A, RACK1, YWHAQ, DPYSL2, SFPQ, BANF1, RPS25, PABPC4, RPL27A, H2BC5, EFTUD2, ACTC1, MAP7, TUBA4A, DHX15, EIF4A3, CAD, RPL15, RPL22, TTC28, SDF4, DDX41, HNRNPA1, HNRNPDL, RALY, FUS, TRIP12, RPLP0, CPS1, SLK, GRSF1, EIF3L, EEF1A1, PML, RPLP2, RPS12, PCBP2, CALCOCO1, RPL3, FARSA, OTUD4, RPS8, TCP1, HNRNPC, CAPZA1, RPS2, HSPD1, RPL27, RPL23, RPS7, RUVBL2, TUBB4B, ATP5F1B, RPL12, EIF3A, SNRNP200, PPP1CA, NSUN2, MCM6, RPS3, DDX3X, PHGDH, ERH, PYCR3, TRIM27, DDX21, CCT5

Column: 41598_2019_42445_MOESM2_ESM.xlsx-HTE-IgG_DYRK1A-AbN-Gene_Symbol
Caption: total of 490 proteins as high confidence candidate interactors (Fig. 1B and Supplementary Dataset **1)**  Dataset 1
Genes (464): SF3A1, HSPA5, ATP5F1A, TCP1, RPA2, IKBIP, SAFB2, REPIN1, MRM3, RPS11, OCIAD1, PBX2, RPLP1, SUPT16H, TDRD3, PABPC4, C11orf98, ALB, KIF2A, GNL3, RBM8A, H2BC12, MRPS27, HNRNPH1, XPNPEP3, RPS8, EIF4H, SMARCB1, PLEC, RPL21, TGFB1I1, HNRNPM, TUBB, THRAP3, PRDX5, HSP90AB1, PCMT1, ADD1, HNRNPA0, SRRM2, RPL24, EIF3A, PRRC2A, SAFB, ALYREF, SRSF10, RPS26, ACTG1, DCP1A, MYL12A, ECHS1, AAAS, PCM1, RPLP2, RPL23A, HNRNPAB, CASC3, ZC3H13, FERMT2, IGF2BP1, RRS1, RBM6, RBMXL1, NCAPH, CDK11B, AHNAK, H4C1, MYCBP2, PTBP1, KHDRBS1, C1QBP, ILF2, CPSF2, NPM1, HNRNPA2B1, RPL11, NUCLEOLIN, SFN, FRYL, TCF12, RRBP1, GLCCI1, SEC24C, MYL9, RBM28, HNRNPU, TRAF4, RPS13, XRCC6, G3BP1, NUMA1, RPL7A, HMG20A, RSL1D1, HSPD1, RPL27, SNRPE, AGO2, SSRP1, NKRF, RPL29, DSP, DDX18, PRPF19, DCAF7, RPS7, YBX1, PALLD, DPY30, HSPA1A, OFD1, MATR3, PNN, RPL13, MKI67, SNRNP70, TJP2, KPNA3, CENPF, EPPK1, RPL10, ACTC1, ASAP2, SF3B4, RNF114, RPS12, DNAJA3, RPS3A, SMARCD1, HRNR, SF3B1, HNRNPC, RPL5, H1-4, POLDIP3, ILF3, FARSA, G3BP2, STK3, SF3B5, YBX3, RPS3, LARP4, TUBB4A, DDX50, FLNA, INA, TOP2A, RPLP0, ZNF48, SLTM, EIF4B, RPL26, YWHAZ, TSPYL1, FAM120A, RRP1B, LMO7, FXR1, CAPRIN1, DDX24, SNRPD1, YWHAE, RPL35, FXR2, CPSF1, RPL15, EIF3H, BCAS2, TSLIG3A, SNX24, HCFC1, MCRIP2, DHX15, SPATS2, ATAD3A, EIF3I, RBMS1, NGDN, TROAP, RPS24, RPL7, TNRC6B, XRCC5, TECR, DDX1, TMPO, RPL3, H2AC1, RBM27, OGFOD1, FAM117B, RPS25, GAPVD1, HNRNPK, SMARCE1, SRGAP1, PARP2, STAU2, POP1, RPS17, LSM12, RPS2, SMARCC1, TRMT112, RPL32, SACK1H, PHF14, EYA3, RBBP7, RPL23, EEF1A1, USP7, CHD3, SERBP1, KLF5, RPL31, SRSF1, RPS14, RPL26L1, RPS16, RPL18, GLYR1, SRSF9, STRBP, RAI1, SF1, HNRNPD, RCN2, MAP7D1, RTCB, FTSJ3, H1-2, DDX21, ATXN2L, VASP, IGF2BP3, NUP35, TCF20, CHTOP, SKP1, FIP1L1, SNRNP200, VIM, H1-5, ZBTB1, CDC5L, SEC16A, WDR33, ZC3H4, TRA2B, NOP2, LRCH3, FMR1, TRIM21, HNRNPUL2, EWSR1, HP1BP3, RBM14, ELL, KPNA4, AGO3, RPL6, TJP1, TUBA4A, RPS4X, HERC2, RNPS1, LARP1, ELAVL1, HNRNPH2, ZFR, UBAP2, RPL13A, SMARCA4, C1orf35, EIF4A1, RPL10A, H2AZ1, SYF2, EIF4A3, RPL19, DPYSL3, DPF2, RRP12, MOV10, RPS18, HNRNPA1, TUBA1C, RPS19, MEPCE, PBRM1, FUS, DDX5, RPS23, PGAM5, CBLL1, RPL8, DHX36, DDX17, RAN, HJURP, DDX6, RPS6, YWHAQ, TRA2A, SNRPD3, TAF15, PCBP2, RPL28, RNF169, EIF3D, CTTN, HNRNPDL, SAP30BP, SSB, BCLAF1, NKTR, PRDX1, PRPF8, MYH10, LDHA, NCBP1, PPHLN1, CPSF3, RPL12, DHX30, KIF5B, TUBB4B, LUZP1, SPEN, CLTA, RPL36, HNRNPF, H2AC12, ERH, SLC25A5, FAM53C, DIDO1, LYAR, PCNP, H1-1, FBL, ICE2, H3C4, RPS9, TFG, H3C15, ABCE1, MAGOHB, YTHDC2, XRN2, PABPC1, RPL14, RPL27A, ACTL6A, RPL30, TUBA3C, DDX3X, SEC13, NCKIPSD, RPS20, DYNLL1, HNRNPR, PM20D2, POTEE, BCOR, SLK, SRP14, HSPA9, ZNF638, RALY, BANP, TOP3B, CAPZA1, CBFA2T2, DHX9, SMARCC2, RPL4, RPS15, ARID1A, SON, PWP1, HNRNPL, MEIS1, PAIP1, TUBB6, RPL34, CCN1, RPS15A, SPATS2L, KLC1, KIF23, SMARCA2, EEF1D, ENAH, STAU1, MYH9, STK4, NUFIP2, FAM193B, RBMX, GRSF1, BANF1, MAP1B, UPF1, ACTB, CLTC, DYRK1A, WTAP, ADD3, YLPM1, RBBP4, KCTD3, NCOA5, RBMS2, SNRPB, AMOTL2, PBX1, RPL35A, RPL17, RPL22, RPL18A, CAPN2, SF3B2, NOC3L, HNRNPA3, C8orf33, RPS29, SRSF3, TPM1, RPS27, CLINT1, CALM1, RPS27A, RPL37A, ICE1, CBX4, CPSF4, ATXN2, HNRNPUL1, PEG10, BAG2, TARDBP, EIF4G1, H3-3A, PRRC2C, RBM4, SRSF7, TBL1XR1, RPL9, SHKBP1, PARP1, HSPA8, CHD2, EBNA1BP2, MAP7, TRAF7, SYNCRIP, TUFM, UNK, TWNK, RACGAP1, MRPL15

Column: 41598_2019_42445_MOESM2_ESM.xlsx-DYRK1A_AbN_IgG_Rep1-Gene_Symbol
Caption: total of 490 proteins as high confidence candidate interactors (Fig. 1B and Supplementary Dataset **1)**  Dataset 1
Genes (364): EIF4B, RTRAF, TGFB1I1, ELAVL1, HJURP, RPL5, DHX36, BANP, RPL26L1, HNRNPH1, RBM6, EIF3A, PCNP, CASC3, RALY, NOP2, RPS6, RPS3A, RBM28, BCLAF1, RPS25, HNRNPM, YTHDC2, SUPT16H, SRRM2, PRRC2C, TNRC6B, GAPVD1, RPS26, C11orf98, TCF12, TECR, EYA3, RPS15, ARID1A, TDRD3, SLC25A5, RPL19, RPL21, SNRNP200, RPL35, RPL27, DHX9, NUCLEOLIN, RPL14, YLPM1, RACGAP1, MAP1B, RPS8, RPL12, SKP1, G3BP2, RPS16, HNRNPAB, LMO7, POLDIP3, BCOR, FLNA, YWHAZ, TJP1, POP1, PGAM5, ZNF638, SPEN, HNRNPK, H1-1, RPS12, DIDO1, MRPS27, NPM1, TUBA4A, RPL36, RPS23, RPL13, FXR2, DSP, FAM120A, CAPRIN1, EBNA1BP2, RPL13A, RPL35A, DCAF7, RBMS1, ILF2, FAM53C, HSPA9, HNRNPF, MRM3, DPF2, RPS15A, PPHLN1, ACTB, TRIM21, SYNCRIP, CPSF4, RPL6, KHDRBS1, DDX3X, MKI67, OFD1, UBAP2, TUBA1C, PABPC4, TARDBP, DYRK1A, MAP7, HNRNPL, RPL7A, WDR33, ZFR, PLEC, SRSF3, SRP14, SMARCC2, RPL9, TCP1, NUMA1, RPS2, RSL1D1, RPS4X, RPS17, TRMT112, RPL8, MEPCE, IGF2BP1, EEF1A1, FXR1, BANF1, INA, DCP1A, TJP2, WTAP, CLTC, TUBB, VASP, C1QBP, THRAP3, SACK1H, FTSJ3, SAP30BP, RPL34, NOC3L, CLINT1, RPL11, TBL1XR1, HNRNPD, KIF5B, SRSF1, CHD3, RPS11, RPL23A, RPL7, MYH10, XRCC6, EIF4H, TSLIG3A, SNRNP70, RPL22, RPL15, H1-5, MAP7D1, HNRNPR, FERMT2, RPS3, HNRNPC, EWSR1, CDC5L, SFN, DYNLL1, RPL30, HP1BP3, HNRNPUL1, SEC13, RPL4, BAG2, SPATS2, DDX1, RBBP7, MEIS1, SMARCC1, PRDX1, YBX3, PRDX5, TFG, SSRP1, FMR1, DDX50, SF1, RPLP1, RPL10, LSM12, ENAH, FUS, RPL32, SMARCB1, H1-4, RBM14, TAF15, RPS27A, YWHAQ, SNRPD3, ZBTB1, VIRMA, RPS19, EIF3I, NUFIP2, TUFM, RBM4, RPL3, MYL9, RCN2, HNRNPA1, STK3, RPL24, DDX24, EPPK1, DDX5, HNRNPU, RPL29, HNRNPDL, KIF23, RAN, CALM1, PRPF19, PNN, HNRNPUL2, EIF3H, CTTN, TRAF7, RTCB, RPS7, STK4, FBL, VIM, RNPS1, ACTG1, SEC16A, ZC3H13, RNF114, AHNAK, HSPA8, ATXN2, RPS18, RRP1B, RPL18, ATP5F1A, LARP1, NGDN, H1-2, MYH9, EIF4A3, SF3B2, HSPA1A, CDK11B, RPL10A, RPL28, CPSF3, SMARCA2, EIF3D, RPS27, DPY30, TOP3B, AGO2, CBLL1, ZNF48, RPS13, TMPO, CPSF1, ILF3, SPATS2L, HNRNPA2B1, CCN1, ACTC1, NCAPH, RPL18A, IGF2BP3, RPLP2, TUBB6, PBRM1, RPL37A, KIF2A, SRSF9, ERH, HNRNPA0, KPNA4, XRCC5, RPLP0, MYL12A, KLC1, CPSF2, RPL17, FIP1L1, EIF4G1, RPL26, RPL27A, DDX6, ATXN2L, HCFC1, RPL31, PABPC1, MATR3, PBX1, DDX21, FAM117B, LUZP1, GNL3, RBBP4, YWHAE, PCBP2, RRBP1, CAPZA1, CENPF, CAPN2, HMG20A, SON, PCMT1, SERBP1, LDHA, NKRF, G3BP1, RPS29, GLYR1, XPNPEP3, TUBB4A, ABCE1, TPM1, HSPA5, CHTOP, LARP4, OCIAD1, CHD2, FARSA, DDX17, RPS14, DHX30, TCF20, PWP1, TUBB4B, RPS20, YBX1, TRAF4, HNRNPA3, RPL23, HSPD1, PALLD, RPS24, SLK, KPNA3, ATAD3A, KCTD3, HNRNPH2, ECHS1, ALB, RBMX, HSP90AB1, NUP35, FAM193B, RNF169, NKTR, CLTA, CBX4, LYAR, UPF1, ALYREF

Column: 41598_2019_42445_MOESM2_ESM.xlsx-DYRK1A_AbN_IgG_Rep2-Gene_Symbol
Caption: total of 490 proteins as high confidence candidate interactors (Fig. 1B and Supplementary Dataset **1)**  Dataset 1
Genes (364): WTAP, SEC24C, H2AC1, HNRNPH1, POTEE, STK4, XRCC6, PEG10, RPL18A, RPS29, AGO2, PHF14, RPL11, STK3, RRP12, RPS6, WDR33, RBM8A, SMARCA4, ILF2, HSPA9, ACTL6A, PARP2, SMARCE1, TAF15, CHD2, RPS14, CPSF1, RPS11, GAPVD1, MRM3, DNAJA3, ELL, TJP2, KPNA3, REPIN1, HNRNPA3, DDX50, PRDX5, RNF169, PM20D2, EYA3, PRPF19, SMARCC2, RPL5, IGF2BP3, TRA2B, PRRC2A, MYH9, EIF4A3, RPS8, RPS20, VIM, ALYREF, RPL28, KLC1, HP1BP3, RALY, RPLP1, RBM28, RPS7, SRSF3, HNRNPC, G3BP1, TSLIG3A, STRBP, EIF4G1, TARDBP, YBX1, H1-5, H1-4, KLF5, THRAP3, RACGAP1, SF3B5, DDX3X, ATAD3A, RPL4, HERC2, IKBIP, PCBP2, SAFB, CENPF, PCNP, RBMX, ATXN2L, C1QBP, IGF2BP1, KHDRBS1, MCRIP2, SMARCD1, NUMA1, ZC3H4, SLTM, RPL37A, HNRNPM, DDX17, NCOA5, DHX30, CDK11B, PNN, TUBB4B, SEC16A, TOP3B, DYRK1A, FXR2, BANP, ASAP2, HSPA5, RPA2, VIRMA, DDX24, ADD1, TUBB, PARP1, SPATS2L, ENAH, PAIP1, SF3B2, XRCC5, LMO7, DPF2, YWHAQ, SSB, RPS9, PBX2, KIF2A, RPS27A, RPL24, HNRNPUL2, SNX24, H3C15, RPL10, RPL34, SF1, RRS1, PLEC, ALB, XPNPEP3, EIF4B, ELAVL1, DCAF7, PBX1, RTRAF, ZFR, CPSF3, NUCLEOLIN, NCBP1, RPS4X, TSPYL1, PABPC4, RBMXL1, RPL26, CHTOP, RPL15, RPL21, TUBA3C, H2AZ1, RPL10A, ACTB, PRRC2C, NGDN, SRSF7, SRGAP1, SMARCC1, RPL18, RPL6, HNRNPR, FAM120A, FBL, FAM117B, H1-2, CLINT1, FMR1, SMARCA2, C8orf33, HNRNPA0, ECHS1, SNRNP200, UNK, EIF4A1, HNRNPD, TRAF4, RPL3, TMPO, RPLP0, CBFA2T2, HJURP, ADD3, NPM1, DDX6, RPL36, RBMS2, RPL12, RBM14, EEF1D, RTCB, RPL19, HNRNPL, FIP1L1, VASP, NUFIP2, RPL27, RPS3A, TUBA1C, CASC3, PGAM5, RPL32, ICE1, TROAP, SYNCRIP, PRPF8, SF3A1, PCM1, RPL14, DDX5, HNRNPUL1, TRIM21, PPHLN1, RPS15, RPS26, RPL7, SF3B4, EWSR1, ARID1A, HNRNPU, RPS12, STAU2, RPL7A, FRYL, RPL13A, TRA2A, OFD1, RPL31, SF3B1, PRDX1, H3-3A, GLYR1, PABPC1, RBMS1, RPL23A, H1-1, KPNA4, MOV10, DSP, SAFB2, ACTC1, TOP2A, AMOTL2, UBAP2, SPEN, SHKBP1, RPL22, FUS, RPS18, ATXN2, ZBTB1, HNRNPAB, RPS16, HSPA8, RPL27A, GRSF1, XRN2, BCAS2, CPSF2, YTHDC2, DYNLL1, H2AC12, DHX15, RSL1D1, SEC13, NCKIPSD, BCLAF1, RBM4, DDX18, ICE2, RPL13, HNRNPA1, NKTR, RPS25, YBX3, KIF23, RPL35A, MAP7D1, HMG20A, RPS3, MAGOHB, DIDO1, LRCH3, TCF20, KCTD3, SKP1, G3BP2, LSM12, LARP1, USP7, RPS17, MYCBP2, RPL29, PBRM1, PALLD, HNRNPDL, NUP35, TFG, TDRD3, RPS13, RBM27, YWHAZ, MEIS1, RPL8, SERBP1, TNRC6B, CAPRIN1, SYF2, ERH, UPF1, AAAS, AGO3, HRNR, MATR3, HSPA1A, RPS24, RPLP2, TJP1, RRBP1, RPL30, RBM6, DPYSL3, STAU1, HNRNPH2, HNRNPK, CPSF4, ILF3, RPS15A, DDX21, CLTC, HNRNPA2B1, HNRNPF, SNRPD1, RAI1, EIF4H, SRSF10, ZNF638, MRPL15, SNRPB, EEF1A1, RPS2, SLC25A5, GLCCI1, OGFOD1, CBLL1, SMARCB1, ZC3H13, TRAF7, PTBP1, DDX1, DHX36, H2BC12, DHX9, RPL35, KIF5B, SNRPE, FXR1, RPL17
